Paper: PMC9930181
Gene lists read by software from the paper's tables and supplementary files (Rummagene). Names were converted to human gene symbols, whatever the organism studied; row order is not kept.

Column: v1.xml-TABLE_1-Gene
Genes (5): GAPDH, IL10, IL17A, TNFRSF11B, TNFSF11
